Paper: PMC11662694
Source: Rummagene, which extracts columns of genes from supplementary tables. Genes are given as human symbols even where the study used another organism, and not in the table's order.

Column: gkae1110_supplemental_file.pdf-54-RPL36
Genes (5): PODXL TACO1 CCDC136 BHLHE40 NUDC
